Paper: PMC5842543
Gene lists read by software from the paper's tables and supplementary files (Rummagene). Names were converted to human gene symbols, whatever the organism studied; row order is not kept.

Column: 12920_2018_341_MOESM5_ESM.xlsx-tabel1-Gene
Caption: were selected. The 22 selected DNA-methylations corresponded to 22 different genes. In Additional file **5**  Table S1. The 22 identified CpGs selected by our weighted Lasso with data integration, together with their annotation. The first columns give the corresponding gene symbol and Illumina ID. Next follows the estimated regression coefficient \documentclass[12pt]{minimal} \usepackage{amsmath} \usepackage{wasysym} \usepackage{amsfonts} \usepackage{amssymb} \usepackage{amsbsy} \usepackage{mathrsfs} \usepackage{upgreek} \setlength{\oddsidemargin}{-69pt} \begin{document}$\hat {\boldsymbol {\beta }} $\end{document}β^ from the optimal fitted model. The locations are described by CHR (chromosome) and Mapinfo (base pair position on the chromosome). The annotations are described by Probe SNPs (single nucleotide polymorphisms) Probe SNPs 10 (one SNP within 10 base pairs of the CpG site), Ucsc refgene group (see Additional file 1: Figure S5 for more details). Relation to ucsc CpG island (where the label Island is a region with high frequency of CpG sites, N Shore or S Shore are neighboring region 5’ or 3’ to CpG island, N Shelf or S Shelf are neighboring region 5’ or 3’ to CpG shore), DMR (differentially methylated regions), Enhancer (region of DNA that binds proteins to regulate transcription of a gene), Regulatory feature group (Promoter Associated or unclassified) and DHS (DNase I hypersensitive sites are regions where the chromatin has lost its condensed structure, exposing the DNA and making it extra accessible to DNAse cleavage). No mark means no available information. Information is taken from Illumina. (XLSX 48 kb)
Genes (22): BIN2 MCTP2 NBEAL1 DSTN ACSF3 ALDH3B1 DYSF FCHO2 COL11A2 DOCK5 SPI1 PTPN11 PCDH9 HLA-DRB1 DIAPH3 NFIA TFEC MRTFA MSRA ANXA2 ADAMTS2 ZNF529

Column: 12920_2018_341_MOESM6_ESM.xlsx-Sheet1-Gene_symbol
Caption: Additional file **6**  Table S2. The 22 identified CpGs selected by our weighted Lasso with data integration, together with information about their function and relation to bone. The functions are found using the web-site www.genecards.org, unless referred to by citation. No mark means no relevant information. (XLSX 34 kb)
Genes (17): DYSF DOCK5 MSRA PCDH9 DIAPH3 ADAMTS2 TFEC NBEAL1 NFIA HLA-DRB1 SPI1 ZNF529 PTPN11 FCHO2 COL11A2 MRTFA ALDH3B1
